Paper: PMC3091764
Gene lists read by software from the paper's tables and supplementary files (Rummagene). Names were converted to human gene symbols, whatever the organism studied; row order is not kept.

Column: 1471-2164-11-626-S3.XLS-step_5_output_--_filtered_data-symbol_from_Affy
Caption: (R2) for SNPs that showed significant similarity or dissimilarity among couples in the screen, **3**  Additional file 3Table S2. Genome-wide SNP-level results. Approximately 4,000 most highly correlated SNPs among the 930 IMSGC couples. This includes positive and negative correlation. All SNPs with a one-tailed p value of 0.01 or better are highlighted by filter  Click here for file
Genes (1649): AADAT, AAMDC, AASDHPPT, ABCA5, ABCB11, ABCB5, ABCC4, ABHD1, ABHD5, ABL1, ABLIM3, ABO, ABRACL, ABTB3, ACSBG2, ACTL7B, ACTR3B, ACVR1, ACVR2A, ADAM12, ADAM22, ADAM29, ADAMTS12, ADAMTS16, ADAMTS17, ADAMTS18, ADAMTS19, ADAMTS2, ADAMTS3, ADAMTS5, ADAMTS6, ADCY8, ADGRB3, ADGRL2, ADGRL3, ADGRL4, ADPGK, ADRA1A, ADRA1B, AEBP2, AEN, AFAP1L2, AGA, AGAP1, AHI1, AIMP1, AJAP1, AKAP12, AKAP6, AKAP8L, AKIRIN2, AKR1C8, AKR1D1, AKR1E2, ALCAM, ALDH1B1, ALDH8A1, AMOTL2, ANAPC4, ANGPT1, ANGPT2, ANK1, ANK2, ANK3, ANKH, ANKRD44, ANLN, ANO2, ANO3, ANXA1, ANXA11, ANXA2, ANXA4, APBB2, API5, APOM, APP, APPL1, AQP4, AQR, ARAP2, ARC, ARHGAP18, ARHGAP20, ARHGAP21, ARHGAP24, ARHGAP25, ARHGAP27, ARHGAP6, ARHGAP8, ARHGEF26, ARID1B, ARL15, ARL4A, ARL6IP6, ARMH3, ARMH4, ARRDC4, ARSB, ASAP1, ASB15, ASB17, ASB3, ASB7, ASCL1, ASIC2, ASNSD1, ASPA, ASPH, ASTN2, ATF7IP2, ATG4C, ATG5, ATG9B, ATL2, ATOH1, ATOSB, ATP10B, ATP11B, ATP1B1, ATP1B4, ATP2B1, ATP5MC3, ATP5MG, ATP5PO, ATP6V0D2, ATP6V1C2, ATP6V1H, ATP8A1, ATP8A2, ATP9B, ATRN, ATRNL1, ATXN1, ATXN7, AVPR1A, AXIN2, B3GALT1, B4GALT4, BACH2, BAG6, BARX1, BCAS1, BCHE, BCKDHB, BCL11A, BCL11B, BCL2L11, BCL9, BDNF, BEND4, BHLHE22, BLM, BMAL1, BMP2, BMP6, BMPER, BNC2, BOD1, BPNT2, BRINP3, BRMS1L, BRSK1, BSN, BTBD16, BTBD3, BTBD9, BTNL2, BUB3, BZW1, C10orf90, C14orf132, C1D, C1GALT1, C1QTNF2, C1orf105, C6orf118, C7orf25, C8orf34, C8orf48, C9orf152, CA10, CABS1, CABYR, CACNA1A, CACNA1E, CACNA2D1, CACNA2D3, CACNG2, CADM1, CADM2, CADPS, CALCOCO1, CALCR, CALCRL, CALN1, CAMK1D, CAMK2D, CAMK2G, CAMK4, CAMKMT, CAP1, CAPN9, CAPRIN1, CARD11, CASP8AP2, CASR, CAT, CBLL2, CBLN4, CBR4, CBX4, CCBE1, CCDC102B, CCDC170, CCDC171, CCDC25, CCDC50, CCDC6, CCK, CCL1, CCND2, CCNG1, CCNT2, CD200, CD200R1, CD226, CD274, CD28, CD36, CD82, CD83, CDC42BPA, CDC42EP3, CDCA2, CDCA7, CDH10, CDH11, CDH12, CDH13, CDH17, CDH2, CDH4, CDH5, CDH6, CDH8, CDH9, CDIN1, CDIP1, CDK8, CDKAL1, CDO1, CDYL, CEACAM19, CEBPB, CECR2, CELF2, CEMIP, CENPC, CEP128, CEP162, CEP350, CEP57L1, CES5A, CFAP418, CFAP57, CGGBP1, CGNL1, CHIT1, CHL1, CHMP2B, CHN2, CHODL, CHRM2, CHRM3, CITED2, CLDN10, CLDN23, CLEC12A, CLEC1B, CLEC4A, CLMP, CLNK, CLRN1, CLRN3, CLSTN2, CLVS2, CMKLR1, CNBD1, CNGA2, CNGB1, CNRIP1, CNTN3, CNTN4, CNTN6, CNTNAP5, COBL, COCH, COG4, COL14A1, COL19A1, COL22A1, COL24A1, COL27A1, COL3A1, COL4A1, COL5A1, COL6A3, COL8A1, COLEC10, COMMD10, COPRS, COQ2, COX10, COX4I1, COXFA4, CPA2, CPA6, CPB2, CPEB4, CPNE8, CRBN, CRHR2, CRIM1, CRISPLD1, CRMP1, CRYGD, CSF1, CSGALNACT1, CSMD1, CSMD2, CSMD3, CSNK1G3, CST5, CTDP1, CTNNA2, CTNNA3, CTNND2, CUBN, CUL4B, CWF19L2, CXADR, CXCL14, CXCR4, CXXC4, CYLC2, CYLD, CYP26A1, CYP26B1, CYP7B1, CYRIA, CYRIB, CYYR1, DAAM2, DAB1, DACH1, DACT2, DAP, DCAF4L2, DCD, DCDC1, DCDC2, DCHS2, DCLK1, DCN, DCSTAMP, DDC, DDX1, DDX31, DDX53, DDX55, DDX56, DDX59, DENND1A, DEPDC1, DGKB, DGKG, DGKH, DGKI, DGLUCY, DHX35, DIAPH3, DIDO1, DIP2C, DIPK2B, DKK3, DLC1, DLG2, DMD, DMP1, DNAAF11, DNAH11, DNAH7, DNAH8, DNAH9, DNAJA3, DNAJB11, DNAJC24, DNM1, DOCK1, DOCK2, DOCK3, DOCK8, DOCK9, DOK5, DPP10, DPT, DPYD, DPYSL3, DRD1, DRD2, DROSHA, DRP2, DSC3, DSCAM, DSCAML1, DSP, DTNBP1, DTWD2, DUSP10, DUSP16, DUSP6, DYNC1I1, DYNC1LI1, DYNC2I1, DYNLRB2, DYNLT3, DYRK2, DYRK4, E2F3, E2F7, E2F8, EBF1, EBF2, EBF3, ECE1, ECRG4, EDAR, EDEM1, EDN1, EDN2, EDNRA, EDNRB, EEA1, EEFSEC, EFEMP1, EFNA5, EGFR, EIPR1, ELAC2, ELAVL2, ELMOD1, ELOC, ELP4, EMB, EMC8, EMCN, EML1, EML5, EN2, ENC1, ENOSF1, ENPP2, ENPP3, ENTPD4, EPAS1, EPC1, EPCAM, EPDR1, EPHA3, EPHA4, EPHA5, EPS8, ERC1, ERC2, ERCC4, ERG, ERICH1, ESCO2, ESRP1, ESRRB, ESRRG, ETS1, ETS2, ETV3, ETV4, EXOC2, EXOC5, EXPH5, EYA1, EYA2, EYS, F13A1, F9, FAF2, FAM107B, FAM110B, FAM151A, FAM171A1, FAM174A, FAM227B, FAM3B, FAM3C, FAM3D, FAM9B, FARP1, FARS2, FAS, FASLG, FBN1, FBN2, FBXL7, FBXO15, FBXO22, FBXO28, FBXO33, FBXO8, FBXW11, FBXW7, FCGR2A, FDCSP, FER, FGD2, FGF1, FGF16, FGF18, FGF2, FGF3, FGFBP1, FGFR2, FHIT, FHL2, FHL5, FIP1L1, FLI1, FLRT2, FLRT3, FMN2, FMNL2, FMO5, FNDC3A, FOXA2, FOXD3, FOXF1, FOXG1, FOXI1, FOXJ1, FOXN3, FOXO1, FOXP1, FRG1, FRMD3, FRMD4A, FRMD4B, FSHR, FST, FSTL4, FSTL5, FTMT, FUT9, G2E3, GAB1, GABBR1, GABBR2, GABRG3, GADD45A, GADD45G, GAK, GALNT10, GALNT13, GALNT14, GALNT15, GALNT17, GALNT2, GALR1, GAN, GAP43, GAPVD1, GAREM1, GATA3, GATAD2A, GATB, GBE1, GDF10, GET1, GGTLC1, GHITM, GJA10, GLCE, GLIS3, GLRA1, GLRX3, GLUD1, GLUD2, GMDS, GNAI1, GNAI2, GNAO1, GNAQ, GOLGA7, GOLPH3L, GOLT1A, GOT2, GPA33, GPAM, GPATCH2L, GPC1, GPC5, GPC6, GPD2, GPR107, GPR137B, GPR149, GPR158, GPR26, GPR39, GPR88, GPRC5A, GREM2, GRHPR, GRIA1, GRID1, GRID2, GRIK2, GRIN2A, GRIP1, GRM5, GRM7, GRM8, GTF3C5, GUCY1A2, GYPC, H1-1, H1-6, H2AC6, HAAO, HABP2, HAO1, HDAC9, HDGFL1, HECW2, HERC2, HEXB, HEY1, HGF, HHAT, HINT1, HIP1, HIVEP2, HK2, HKDC1, HLA-F, HMGA2, HMGB1, HMGCLL1, HMOX2, HNF1B, HNMT, HNRNPM, HNRNPU, HPS1, HPS5, HRG, HS3ST1, HS3ST2, HS3ST3A1, HS3ST4, HS6ST1, HS6ST3, HSD17B3, HSD17B4, HSD17B6, HSPB8, HSPBP1, HTR1A, HTR1B, HTR1D, HTR2A, HTR2C, HTR4, ICA1, ID4, IDH1, IDI1, IFNAR2, IFNB1, IFNG, IGDCC4, IGFBP7, IGSF11, IGSF21, IKZF2, IL10RA, IL12B, IL15RA, IL17RA, IL1RAP, IL1RN, IL5RA, IMMP2L, IMPG1, IMPG2, INHBA, INPP4B, INTU, IPO8, IQGAP2, IRAK1BP1, IRF2BP2, IRS2, IRX1, IRX3, IRX5, ISL1, ISOC1, ISX, ITGA1, ITGA6, ITK, ITPK1, ITPR1, JADE2, JAG1, JAM2, JAM3, JRKL, JUN, KANK1, KCNA5, KCNA6, KCNAB1, KCNC2, KCND3, KCNE2, KCNE4, KCNF1, KCNH8, KCNIP2, KCNJ16, KCNJ2, KCNJ3, KCNJ6, KCNK12, KCNK16, KCNK9, KCNMB2, KCNMB3, KCNQ3, KCNT2, KCNV1, KCTD1, KCTD8, KDM3A, KDM4C, KDM6A, KHDRBS2, KIAA0040, KIF13B, KIF1A, KIF2A, KIF2B, KIRREL1, KLF12, KLF2, KLF3, KLF6, KLHL13, KLHL15, KLHL25, KLHL29, KLHL32, KLHL36, KLHL4, KLK12, KNG1, KRT10, KRTAP23-1, KRTAP26-1, KYNU, L3MBTL4, LACTB, LAMB4, LARGE1, LARP1, LBR, LCA5, LCA5L, LDB2, LDLRAD3, LEPR, LGALS12, LGALSL, LIN7A, LINGO2, LIPC, LITAF, LIX1, LMBRD1, LMNA, LMO1, LMO3, LMO4, LOXL1, LPIN1, LRATD1, LRMDA, LRP1B, LRP5, LRP8, LRPPRC, LRRC3, LRRC3B, LRRC4C, LRRC8D, LRRN1, LRRTM1, LRRTM4, LST1, LURAP1L, LUZP2, LY96, LYPLAL1, LYST, LYZL1, LZTS1, MAB21L1, MACROH2A1, MAF, MAFB, MAGEC3, MAGEF1, MAGI1, MAGI2, MAN1A1, MAN2A1, MAN2B2, MAP1B, MAP2K6, MAP3K14, MAP3K7, MAPK13, MAT2B, MATCAP2, MATR3, MBL2, MBNL1, MBNL2, MCOLN2, MCPH1, MCTP2, MDFI, MDFIC, MDGA2, ME1, MECOM, MED12L, MED13L, MED9, MEIS1, MELK, MEPE, METTL4, MFHAS1, MGAT5, MGMT, MIB1, MICA, MICU3, MINAR1, MINPP1, MITF, MKI67, MLH3, MLIP, MLPH, MMD, MMRN1, MMS22L, MN1, MOCS2, MON1B, MORC1, MPDZ, MPHOSPH6, MPP4, MPPED2, MRGPRX1, MROH9, MRPL19, MRPL39, MRPS22, MRPS28, MRTO4, MS4A14, MSH2, MSRB2, MSX2, MTAP, MTCL1, MTHFD1L, MTHFS, MTMR7, MTNR1A, MTSS1, MTURN, MTUS1, MUSK, MXI1, MYEF2, MYF5, MYO10, MYO16, MYO18B, MYO1D, MYO3B, MYO5B, MYO6, MYOM1, MYOM2, MYT1L, NAA16, NALCN, NAV1, NAV2, NAV3, NBEA, NCAPG2, NCEH1, NCK2, NCKAP1L, NCOA5, NCOR2, NDEL1, NDUFAF4, NEBL, NEFM, NEIL3, NEK9, NELFCD, NELL1, NELL2, NFATC2, NFIA, NFIB, NFKBIA, NGF, NIBAN1, NID1, NKAIN3, NKX3-1, NLGN4X, NLRP1, NLRP4, NMRAL1, NMT1, NMUR2, NNMT, NOTCH4, NOVA1, NOX3, NPAP1, NPAS3, NPM2, NPR3, NPSR1, NPVF, NR3C1, NR5A2, NR6A1, NRDC, NRG3, NRIP1, NRN1, NRP1, NRP2, NRSN1, NRXN1, NRXN3, NSFL1C, NSG2, NSMCE1, NSMCE3, NT5C1B, NTNG1, NTRK2, NTRK3, NUP35, NUP50, NXPH1, NXPH2, OCA2, ODAD2, ODAM, OLFM1, OLFM4, OPCML, OPRM1, OR13F1, OR2C1, OR2S2, OR51B5, OR51G1, OR5J2, OR6V1, OR9A2, ORC5, OSBPL11, OSBPL1A, OSBPL3, OSGIN2, OSMR, OSR1, OSTN, OTOS, OTX2, PABPC3, PAFAH2, PAK1, PAK3, PANK1, PAPPA2, PARD3, PARD3B, PARP11, PAWR, PAX2, PAX6, PBK, PCBD1, PCBD2, PCCA, PCDH17, PCDH19, PCDH20, PCDH7, PCDH9, PCMTD1, PCNX2, PCP4, PCSK6, PCYOX1, PCYT1B, PDE10A, PDE1A, PDE3A, PDE6A, PDE7B, PDE8B, PDZRN3, PDZRN4, PEBP4, PEX26, PGM2, PHACTR1, PHC1, PHEX, PHF2, PI15, PIBF1, PIGH, PIK3C2G, PIK3C3, PIK3CA, PINX1, PIP, PIP5K1B, PITX2, PIWIL3, PKNOX2, PLA2G4A, PLAC8, PLCB1, PLCL1, PLCL2, PLEK2, PLEKHA5, PLGRKT, PLPPR4, PLVAP, PLXDC2, PLXNC1, PM20D2, PMP2, PNOC, PNPLA5, PNPT1, POC1B, PODXL, POFUT3, POLE2, POLG, POLK, POLR1A, POLR2B, POMGNT2, POMP, POP1, POP4, POTEA, POU1F1, POU3F1, PPFIA2, PPFIBP1, PPHLN1, PPP1R17, PPP1R3A, PPP1R3B, PPP2R2A, PPP2R2B, PPP2R5A, PPP3CA, PRDM1, PRDM5, PRDX6, PREX1, PREX2, PRICKLE2, PRKAG2, PRKCE, PRKD1, PRKG1, PRKX, PRL, PRMT8, PROK2, PROX1, PRPF18, PRPS1L1, PRUNE2, PSAT1, PSD3, PSEN2, PSMD14, PSMF1, PSORS1C2, PTGFR, PTP4A3, PTPDC1, PTPN1, PTPN11, PTPRD, PTPRG, PTPRH, PTPRK, PTPRR, PTPRT, PTPRU, PTPRZ1, PXDNL, PYGL, QPCT, QRFPR, R3HDM1, RAB11FIP2, RAB3C, RABGAP1, RABGAP1L, RAD18, RAD23B, RAD52, RAI14, RAP1B, RARB, RASAL2, RASGEF1B, RASSF1, RBBP6, RBFOX1, RBM17, RBM18, RBM26, RBMS1, RBMS3, RBSN, RC3H2, RCAN2, RCN1, REG3G, RELCH, RELN, REPS2, RFC2, RFX3, RFX6, RGMA, RGS18, RGS6, RGS7, RGS7BP, RGS9, RHOBTB1, RIMKLA, RIMS2, RIOK1, RIOK2, RIPK2, RIT2, RMDN2, RNASE10, RNASE7, RNASET2, RND3, RNF130, RNF144B, RNF157, RNF175, RNF213, RNGTT, RNLS, RNPEPL1, ROBO1, ROBO2, RORA, RPF2, RPH3A, RPL21, RPL6, RPL7, RPN1, RPP21, RPS23, RPS24, RPS26, RPS28, RPS29, RPS6KA2, RPS9, RRM1, RRN3, RSPO2, RSPO3, RTKN2, RUNX1, RUNX2, RUNX3, RWDD3, RXFP3, RYBP, RYK, RYR2, SACK1D, SALL1, SALL3, SAMD15, SAMD4A, SATB2, SAXO6, SBSPON, SCAI, SCAPER, SCARA3, SCARA5, SCARB1, SCD5, SCFD1, SCHIP1, SCMH1, SCN10A, SCN11A, SCN3B, SCNN1B, SCUBE1, SDC2, SDHAF3, SDK1, SDR9C7, SEC16B, SEC22A, SEC23IP, SEL1L, SELE, SEMA4D, SEMA6D, SERPINB2, SERPINB4, SERPINH1, SERTAD2, SETBP1, SETD4, SETMAR, SF3B3, SFSWAP, SGCG, SGCZ, SGIP1, SGO1, SGTB, SH2D1B, SH2D3A, SH3BP4, SH3BP5, SHB, SHC3, SHC4, SHD, SI, SIL1, SIRPB2, SKAP2, SLC10A2, SLC10A7, SLC1A1, SLC1A2, SLC1A3, SLC1A7, SLC22A15, SLC22A16, SLC22A23, SLC24A4, SLC24A5, SLC26A3, SLC27A6, SLC2A1, SLC2A13, SLC32A1, SLC35F3, SLC37A1, SLC37A3, SLC38A5, SLC39A10, SLC4A1, SLC4A4, SLC5A1, SLC5A4, SLC5A7, SLC6A15, SLC6A2, SLC7A11, SLC8A1, SLCO1B1, SLCO3A1, SLIT3, SLITRK1, SLITRK5, SLITRK6, SLN, SMARCA2, SMC2, SMCO4, SMOC2, SMR3A, SMYD2, SNAP25, SNCAIP, SNRK, SNRPB, SNRPB2, SNTB1, SNX18, SNX3, SOCS5, SOCS6, SORCS1, SORCS2, SORCS3, SORL1, SOX11, SOX6, SOX7, SP140, SP4, SP8, SPATA13, SPATA16, SPATA22, SPATS1, SPCS3, SPINK5, SPON1, SPRED2, SPRY1, SPRY2, SPRY4, SPSB1, SPSB4, SQOR, SRGAP3, SRRM1, SRRM4, SRSF12, SRSF6, SS18, SSBP3, SSPN, SSTR4, ST18, ST3GAL1, ST3GAL4, ST3GAL5, ST6GAL1, ST6GALNAC3, ST8SIA4, STAT4, STAU2, STC2, STEAP3, STIM2, STK10, STK17A, STK32A, STK35, STK39, STMN4, STOM, STS, STUB1, STX11, STXBP3, STXBP5, STXBP6, SUB1, SUCLG2, SUCO, SULF2, SULT4A1, SUSD1, SVIL, SVOP, SYN3, SYNDIG1, SYNE1, SYNM, SYT1, SYT10, SYT13, TAAR1, TAC1, TACC2, TACR1, TAF1B, TAF2, TAF9, TAFA3, TAFA5, TANC1, TANK, TAP1, TAS2R1, TAS2R60, TBC1D1, TBC1D14, TBC1D20, TBC1D22A, TBC1D3, TBC1D32, TBCD, TBL1XR1, TBPL2, TBX18, TBX19, TBX20, TBX5, TBXT, TCF12, TCP11, TDRP, TECTA, TEKT3, TFAP2C, TFB1M, TFDP1, TGFB2, TGFBR2, TGM3, TGM6, THADA, THBS2, THEMIS, THRB, TIAM2, TINCR, TKT, TLE1, TLE2, TLE3, TLE4, TLK1, TLN2, TLR10, TM2D1, TMCO4, TMED10, TMED2, TMEM126B, TMEM176A, TMEM176B, TMEM200A, TMEM204, TMEM255A, TMEM26, TMEM266, TMEM38B, TMEM65, TMEM67, TMEM71, TMOD1, TMPRSS11A, TMPRSS5, TMTC1, TMX3, TNC, TNFRSF10B, TNFRSF11B, TNFRSF19, TNFSF18, TNIK, TNKS, TNNT3, TNR, TNS1, TNS3, TNS4, TOR3A, TP53INP1, TPCN2, TPD52, TPD52L2, TPK1, TPM1, TPM4, TPP2, TPPP2, TPRA1, TPST2, TRAFD1, TRAK1, TRAPPC8, TRAPPC9, TRARG1, TRDN, TRHDE, TRIB1, TRIB2, TRIM29, TRIM34, TRIM9, TRMT11, TRNT1, TRPC5, TRPS1, TSHZ1, TSHZ2, TSN, TTC21B, TTC29, TTC39C, TTC8, TTLL7, TTPA, TUFT1, TULP1, TULP4, TUSC1, TUSC3, TYRP1, UACA, UBA52, UBE2E1, UBE3A, UFM1, UGGT2, UGT1A8, UGT1A9, UGT2B11, UHMK1, UHRF2, UNC5B, UNC5C, UPRT, USH2A, USP13, USP25, USP28, USP34, UTP18, UTP25, UTRN, UVRAG, VAV2, VAX1, VCAM1, VCX3A, VCX3B, VEGFC, VEPH1, VGLL4, VIP, VIPR2, VPS13A, VPS13B, VPS41, VPS8, VSNL1, VTA1, VWA8, VWC2, WDFY2, WDR1, WDR5, WDR72, WDR75, WFS1, WIF1, WNT11, WRN, WT1, WWOX, XPNPEP1, XPO7, XYLT1, ZBTB14, ZBTB16, ZBTB20, ZC2HC1C, ZC3H12A, ZC3H13, ZCCHC2, ZCCHC7, ZDHHC15, ZER1, ZFAT, ZFHX3, ZFP37, ZFP64, ZFPM2, ZIC3, ZMAT3, ZNF133, ZNF195, ZNF214, ZNF229, ZNF256, ZNF334, ZNF365, ZNF385D, ZNF423, ZNF431, ZNF536, ZNF573, ZNF597, ZNF606, ZNF610, ZNF664, ZNF804A, ZP4, ZSWIM5, ZW10, ZWINT, ZYG11B

Column: 1471-2164-11-626-S9.XLS-genetic_simlarity-MS_related_gene
Caption: not significant at these SNPs, after a correction for 11 multiple hypotheses (Additional file **9**)  Additional file 9Table S7. Multiple-Sclerosis-associated SNPs. Spousal identity (R2) and uncorrected p-value for 11 SNPs associated with multiple sclerosis. After correction for 11 multiple comparisons, the spousal identity is not statistically significant  Click here for file
Genes (6): EVI5, IL2RA, IL7R, ITGA2B, METTL1, RGS1

Column: 1471-2164-11-626-S9.XLS-Reported_MS_genes-Unnamed_2; 1471-2164-11-626-S9.XLS-Follow-upPA-GeneName
Genes (22): CD226, CD40, CD58, CD6, CLEC16A, CXCR4, EVI5, GPC5, HLA-B, HLA-DRB1, IL12A, IL2RA, IL7R, IRF8, ITGA2B, METTL1, MPHOSPH9, PTGER4, RGS1, TNFRSF1A, TYK2, ZMIZ1
